Paper: PMC11702222
Source: Rummagene, which extracts columns of genes from supplementary tables. Genes are given as human symbols even where the study used another organism, and not in the table's order.

Column: 13019_2024_Article_3337.nxml--Genes
Genes (7): SNCG, PRKCQ, CHEK2, FBP1, KLF4, GAPDH, TFAP2A

Column: 13019_2024_3337_MOESM2_ESM.xls-Sheet1-Supplementary_Table_S2_Overlapping_genes_in_three_gene_sets
Genes (37): TRAP1, BRCA2, RFC4, JUND, PPARG, TERT, ALDH2, EGR1, RAD51, PRKCQ, FEN1, CDKN2B, KLF4, SNCG, UCHL1, PCK1, FOXM1, CHEK2, CDK1, PCNA, GAPDH, BLM, BRCA1, TOP2A, CCNA2, PARP1, PRKDC, RECQL4, FOXL2, FBP1, JUN, FOS, TFAP2A, LMNB1, PSAT1, E2F1, DBN1

Column: 13019_2024_3337_MOESM3_ESM.xls-Sheet1-Supplementary_Table_S3_Results_of_LASSO_regression_analysis
Genes (11): ALDH2, CHEK2, TFAP2A, SNCG, KLF4, PRKCQ, FOXM1, GAPDH, UCHL1, FBP1, CCNA2

Column: 13019_2024_3337_MOESM4_ESM.xls-multiCox-Supplementary_Table_S4_Results_of_multivariate_Cox_analysis
Genes (8): TFAP2A, CHEK2, FBP1, GAPDH, SNCG, FOXM1, KLF4, PRKCQ

Column: 13019_2024_3337_MOESM5_ESM.xls-Table_S5-Supplementary_Table_S5_Differential_expression_analysis_between_high_and_low_risk_groups
Genes (1694): TKTL2, EIF4EBP1, LRFN2, LAMA3, GDA, TSPAN19, NCAPH, OR1L6, MYH2, MAGEB17, MDGA2, OR5H2, ABCC2, GUCA2B, LPL, BPIFB4, SKA1, PTGER3, FGFBP1, CYP4F3, TF, CT45A3, OR13D1, OR10H1, LIPJ, CT47B1, VSX2, UCN2, MAS1L, FZD10, TMEM163, C4BPA, PM20D1, TEX13B, CC2D2B, NKX2-2, CALML5, CDKL2, PTH, C1orf116, SPANXD, POU4F1, NOS1, CPAMD8, NUP210L, GRID2, SCGN, SEC14L3, CTRB1, ANKRD36C, LIN28B, LCE5A, GRK1, ZIC5, VSIG10L, SYT14, NANOGNB, FCER2, APOB, ITIH1, RNASE1, SPANXN4, HNF4A, HMGB4, CALB1, ADAM20, SERPINB7, SAGE1, MFAP5, FBN2, PEX5L, AFF3, RSPO1, RFPL4B, CD1B, MACROD2, CXCL5, MAB21L1, CDCA8, OR1L4, LHX8, CPN2, CPA1, TMED6, COXFA4L3, GYPB, MS4A6E, MSTN, GABRA2, SERTM1, KIFC1, DUOXA1, BTBD16, PLAU, ANGPTL4, PLA2G12B, ADH4, CDHR2, CKAP2L, TLX3, MYL1, KCNJ4, MAGEC2, GPR22, KRT40, RSPO2, BSND, ABCA3, RUMY2, KCNJ13, SPMIP9, SERPINB2, SLC7A10, PTCHD1, IGFL1, SLC6A5, SPATA16, PLA2G10, DGKB, ISM2, SPATA31G1, ERBB4, MYOZ1, ANXA8, QRFPR, MAGEA4, VSTM2A, C2orf78, FLNC, C1orf141, CDHR1, CCR9, IL20RB, CR2, CYP2A6, AKAP12, KREMEN2, CDK5R2, CYP2C19, TAS2R30, GDF6, FGF23, GOLGA6L22, PCDH8, WFDC6, TKTL1, S100A9, SLC6A17, RAET1L, MROH9, EPCIP, TFAP2A, SCUBE2, PDZRN4, OXGR1, AQP2, LPA, TAC1, ZNF385B, TINCR, RUNDC3A, MELK, TNS4, TMEM212, SNAP91, TRPM8, GPX5, NRXN1, HES3, RNF186, SERPINA5, NEU2, KRT1, TRIM60, MAP3K15, CD207, NXPH1, KCNJ15, TUBA4B, RASL11A, CRYBA1, SERPINB12, FIBCD1, PCDH11Y, FZD9, CDC20, FAM133A, GFY, TINAG, CXCL17, COX7B2, ABCC12, RHOXF2, SERPINB10, LCE2B, CIMAP1A, PCDHGB5, PNPLA5, GPR52, CDH12, RSPH10B2, KRT6C, PLA2G1B, CEACAM7, GPR119, ESX1, GPR149, TFAP2B, OTOGL, UBE2C, KRT38, TAS2R50, SLC7A5, FHOD3, KCNB2, NKAIN2, CRYGD, CIMAP3, A1CF, SLC35D3, APOBEC4, TTC16, STMN4, PNLIP, ZNF280A, ANGPTL7, RGS20, SUSD2, FAM181B, BMPR1B, SPANXN3, C8A, OLIG3, NKX2-4, PPY, ABCA10, ONECUT3, SCN2A, OR10A5, TTLL8, AGBL1, DEFB123, HOXD11, ZACN, CENPE, GNRH2, ART3, IRX1, AURKA, TSHR, CASP14, OTOR, MCM10, DNAH8, MS4A13, COL9A3, TECRL, TCHH, UMOD, GDNF, UBTFL1, SPINK14, DEFA5, GLP1R, INMT, CMA1, TEKT3, GLB1L3, SNCG, HJURP, KRT83, C16orf89, GCG, CTSV, BEND6, LRRC71, PRSS56, CALN1, ATCAY, CDT1, ANGPTL3, CFAP221, SPANXN5, AHSG, B4GALNT1, DCDC2B, SHOX2, MUC2, INSRR, FCER1A, STMN2, OVCH1, TGM5, SSX2, MORC1, MPC1L, AMY1B, CACNA2D2, PCDHGB1, TNP1, IZUMO2, LGALS14, TUBB3, SPRR2D, KIAA0319, POU3F3, CLEC2A, SNX31, RPE65, HOXD13, GRP, PHGR1, SPX, GALR3, SLC6A19, SHISA9, SH2D7, KLK5, KIR3DL3, CAPZA3, TAS2R46, LHX5, ADAMTS8, SCGB3A2, DCAF12L1, MKRN3, SERPINA9, AKR1C8, CAMKV, PKHD1L1, VIT, RASD2, UNC80, ANLN, CACNB4, PTPRT, COX8C, STC1, CGB5, TMEM132C, NAA11, ENTREP1, VAT1L, HAP1, KCNH1, NUDT11, FSHR, RUMY3, TGIF2LX, RS1, KRT16, CDH22, B4GALNT2, GKN2, LY6G6C, PASD1, EPS8L3, MOGAT3, SFTPD, PTF1A, HMMR, KCNC1, ESYT3, DEFA6, MAGEA3, ITGA5, PCDHA6, GPR32, AQP5, NWD2, SLC6A15, STC2, ASGR2, SPINK4, AGXT, PRDM9, PRL, GNG4, SLC12A3, SERPINA7, CLRN3, SACK1A, KCNH5, SYT1, TMEM239, NEK2, NTSR2, SBK3, RFX6, PRR27, MS4A18, UNC13C, CT55, PPP2R2C, FCRL1, CDKN3, PAH, TOPAZ1, SYCP3, C8orf34, CFAP52, CDK5R1, HOXA11, VCX3A, CLCA1, HTR3E, ACCSL, PHYHIPL, EPHA5, GBX2, OGDHL, KCNH7, CENPF, SLCO4A1, PRAC1, SH3TC2, GAGE1, PSG6, REG4, PFKP, KRT81, WFDC12, HEPACAM, AZU1, HTR1A, TNXB, ABRA, MYBPHL, B3GALT2, SPANXN2, CYP1A1, TTK, OR52K1, CNTNAP2, APOC3, TMEM130, IL36B, CDH20, OR2W3, HOXB1, COX6B2, OR4C6, PRR11, NT5C1A, DRAM1, CLRN2, NAPSA, SMIM21, OLFM4, C22orf15, CADM2, LGALS16, ZNF540, HPSE2, DEFB1, CLU, HMX3, SLC5A8, AHNAK2, IL33R, SACK1C, HSD3B1, DAZL, DMRT1, GLRA2, ANKRD29, OR52H1, PROKR2, GCK, ALX1, CPLX2, CCER1, MYL10, KCP, MUC5AC, PADI3, HTN3, PCDH7, RIIAD1, IGFL4, SMCO2, RTL1, AURKB, TNFRSF13B, CENPW, SOX3, ASPG, MUC12, SLC39A2, OTOP3, C16orf96, UGT2B11, ABCA8, SHE, MAB21L2, DMBT1, ROBO2, LEFTY2, OR9A4, TM4SF4, DDI1, LRRC31, GAS2L2, GABRA1, S100G, ATP4B, GUCA1C, DPPA2, TMEM132D, COL22A1, IGFL3, EPB42, SHISA3, OMG, ZIC2, CAMK2N2, CFAP90, BLK, SACK1D, MAMDC2, ALDH3B2, VWA3A, REG3G, CTSG, ACTN3, ATP12A, DMRTB1, IL11, LHX9, SLC24A5, MYL2, ATOH8, CYP4F11, FABP1, HHATL, NIPAL4, OR52B6, SPANXA1, PGA3, SLCO1B1, TMEM100, KIAA1549L, SHISA2, SPIC, BRS3, RPTN, GABRB1, LOC102724197, NDP, CFHR1, DNAAF1, CHRDL1, GGTLC2, NPY5R, RHCG, DRP2, KRT75, TRIM63, AGT, SYT9, GABRA3, GRIN2B, NMRK2, GPR87, CLSPN, PPP1R3A, SCRG1, AMER2, KCNK2, SFTPA1, SLC5A2, LYPD4, DUOX1, POTEC, RAD21L1, RSPO3, DGKK, GAPDH, CDC25A, CALHM3, RXRG, CD300LG, FTHL17, CALY, LRRC38, TSSK1B, ZNF479, GABRA5, MYF5, SPC25, OR1F1, ADH1B, OIT3, LCNL1, GAD2, CGB2, OR10A4, SLC26A5, LBP, KIF20A, MAGEA10, EN1, IGFALS, TAGLN3, MAGEB18, TMEM158, MYO3A, LAMC2, PRDM13, APOBEC2, AGXT2, RIC3, NOTO, CT45A1, NEFM, HTR2C, SPDYC, KRT14, UBE2U, LRP1B, HAPLN1, UGT1A6, CPA6, PLK1, OGN, HBE1, LAMA1, ZIC1, CFAP46, PTPRR, BRINP2, CYP4F8, C1orf87, HOXA13, ATP13A4, UBE2QL1, DNAH6, CRP, PATE3, SLC16A11, MAGEB2, NBPF4, S100A7A, GRIA4, ARTN, IMPG1, TMPRSS2, IRX2, LRRC55, FOXE1, IRX4, PCDH15, PSG1, SOX15, RXFP2, CNR2, CELA3B, OR2D2, PI3, HMX2, KRT34, BIRC5, KCTD19, ADAMTS20, HDGFL1, ACTL9, KCNN1, E2F7, FRG2, CARTPT, CREG2, OR5P2, SH3GL2, TSPY2, EDDM3A, SLC38A3, GLP2R, TSPY1, UNC79, MGAT5B, WNT16, COL7A1, VIPR1, WFDC5, TTLL9, CIT, HAND1, PADI1, LYZL2, PTPN13, TRIM49, SERPINB3, TRIM29, CYP2B6, ORM1, SPACA7, VEPH1, TDRD10, UGT1A3, GPRC6A, TAF7L, SERPINE2, CNTN6, FGF12, CSH2, UGT2B28, IL5, CHRNB2, OR51I2, ESPL1, MS4A2, FABP7, SCG3, TMIGD1, SLITRK4, ANKRD66, CIMIP1, ZNF488, ZNF679, ELANE, SLC47A1, DEPDC1, CPS1, NEU4, UGT2A2, PIRT, CDH2, DCBLD2, RORB, DCAF8L1, DNAH10, NLRP10, PCDH10, SLC5A9, NEUROD1, A4GNT, TAC3, ACSM6, GOLGA6L6, KHDC1L, SOST, KCNG1, ADM, DPYSL5, GKN1, PSG8, HIGD1C, UGT2A1, CLEC19A, USP17L7, SLC6A4, PKMYT1, MAGEA9, ADH7, SLC19A3, GTSE1, SLC16A1, CAGE1, HOXB8, CRHR1, FAT2, ZNF536, PAGE2, ST18, IDI2, SERPIND1, RHAG, GRM4, CCDC60, TMEM225, NEUROD4, HEPACAM2, CSHL1, OVCH2, SPAG5, MAPK4, CLUL1, PRR15, BUB1, KRT77, CCNB1, TMEM190, GPR6, IGF2BP1, ANXA13, HES2, CIMIP7, NEURL1, NPPB, SPTSSB, PPP1R17, CD1C, CDCA3, F2, MAD2L1, MMP20, IYD, MAGEA1, SHCBP1, TRIM15, TMEM178B, ZIC3, SLC9C2, CDH7, PGC, PRM1, NCCRP1, TPPP3, SPMIP2, LHX1, CD177, PSAPL1, PBOV1, MYH4, PNLIPRP3, FSD1, GDF10, PABPC1L2A, EBF3, DCAF4L2, XKR7, PSG11, ALPI, VRTN, PCSK2, RUMY4, RAET1E, LIPK, AADACL2, CLCA2, HOPX, LCE2A, MYOD1, FADS6, DEPDC1B, SLC10A2, SLC15A1, KNG1, DPYS, GARIN6, OLIG2, GABRG2, SIM1, SH2D5, HOXA10, TAAR1, GDPD2, ST8SIA3, EXO1, CCDC179, CTSH, TDRD12, DEFB4A, LYPD2, CAPN3, OR1N2, CDC25C, GPR158, DLC1, NXF3, TMEM247, C8orf74, AKR1B15, HSD17B6, CA9, PSCA, SLC17A8, NOL4, OR51B4, CCDC70, TMCO5A, GJA3, TOP2A, SEZ6, DLX5, MYH1, KIF11, OR2T10, SPAG11B, CCL26, MAGEB1, MEI4, GPR18, ASIC2, GRAMD1B, KRT5, KCNE2, WIF1, FSTL5, SNTG1, CPNE6, BEST3, LHFPL3, SERPINI2, VWDE, CDCA5, RBP3, KIF2C, CTAG2, UGT2B7, OIP5, VWA5B2, PRB3, SKOR2, PBK, CCBE1, CGB8, CRCT1, CD1E, SLC46A2, CELA3A, TM4SF19, MYBL2, SLC2A1, TLX1, GCLC, SEZ6L, C11orf16, PEBP4, RERGL, SPINK9, MEIOSIN, ACSM3, SLC22A3, AQP7, SCGB1C1, FEV, CYP4F2, PGA5, HOXD10, IL1A, GREB1L, GJB5, NMUR2, AFF2, PSG4, IAPP, PABPC1L2B, SPINK13, PKP2, GRIA2, PPP1R3G, OR4A16, ORM2, KRT17, ANKRD18B, PYDC1, KIR2DL4, S100A7, CUZD1, HCN1, GPR26, DKK1, PNPLA1, SLC7A14, PITX1, LCN6, CASR, HMGA1, ANHX, GALNTL5, VCX, ACSM2B, CENPA, VEGFC, SERPINA6, AMDHD1, SPINT4, CCNA2, CRB2, SMIM18, CEACAM4, SKA3, PRODH2, SYCN, OR52E2, GJE1, COL11A1, GPR171, CDH3, SFTPB, SVOP, INA, SCGB1A1, C5, KRT76, TGFBI, FLG2, GALP, NKX6-2, GIP, GPR37, TAS2R13, SLC10A1, TNNT1, APOBEC1, RIT2, SLC17A2, DPEP3, COL17A1, HOXA1, SPACA1, MYO3B, KRTAP5-5, GABRR1, MAGEB3, TSKU, VGF, MME, PI15, BMP7, SACK1F, SEC14L6, KLK6, SMOX, DEFB108B, FAM184A, DNAH9, KRT27, KRT37, CHRNA2, FGF3, LRRK2, EPPIN, CYP4B1, MT1A, CYP4A22, CHGA, MUCL1, OLAH, PSG2, PRAMEF14, ELOVL3, SFTPA2, CACNG7, AMBP, TPX2, REDIC1, ARL14EPL, EMX1, GJB2, UNC5A, CEP55, S100A12, IRX6, ERICH3, CHRM1, IL36RN, TRIM50, SLC1A7, TCF21, ANGPTL5, CEACAM18, C18orf63, FAM9C, PMP2, BTBD17, MYOC, GGTLC1, SFTPC, SLC9C1, SLC13A5, GGTLC3, PIGR, COL11A2, KIF14, FAM187B, MMP26, RP1L1, TMEM179, INSM1, HTR3B, OR51E2, PAPOLB, GNRHR, SCG2, CLEC3B, LGI1, PTGFR, CLIC6, CIMIP2B, MAGEA9B, BTNL9, SYT15, FGF5, LRRC18, MAGEB10, G6PC1, LINGO2, SPANXC, SLC17A6, FMO5, GNAT3, SULT1C3, BMAL2, RIPPLY2, ZBTB16, AMBN, LHX3, GPR78, NLRP5, ABCG8, DLX6, KIR2DL1, SOX1, OR52D1, OOSP1, SV2A, LCN15, IFNK, ANKRD55, LGALS7B, LRRC74B, ZC2HC1B, KRT33A, MAPK10, CPB1, TAS2R3, EPGN, IGLON5, SPOCK1, CRHR2, MEGF11, CSAG3, INS, SPRR2G, MYT1L, AFP, PLCD3, ACTL6B, SERPINA11, GAST, GFRA1, DRC5, CSAG1, KYNU, MYOCD, ACOXL, GJB4, LRP2BP, GNAT1, ASB4, KRTDAP, IL1R2, HHIPL2, VGLL2, SPRR2F, TFF1, CER1, RAD51AP1, GRIA1, SNTN, FNDC5, HAS3, TBX22, ANKRD30B, CSH1, WFIKKN2, FBXO40, FOXR2, LANCL3, LRIT2, SRXN1, ACSM5, SRRM4, CFAP107, FOXM1, NTSR1, ADRB1, L1CAM, CSAG2, PATE4, NOBOX, LCN1, UGT1A10, ADRA1A, KCNJ3, PRSS48, SYT4, CLCN1, ALPL, UNC5D, NEIL3, TEKT1, LYPD8, BMX, POPDC3, ZSCAN4, GJB3, MAGEB6, AUNIP, ADAMTS19, DSP, SERPINB5, GYS2, KIF23, KRT4, GFI1B, GABRA4, UBQLN3, TEX19, MORN5, CA1, MAGEA6, CIDEC, ZNF735, CD1A, KRTAP3-2, MTFR2, RLBP1, DLX2, CES3, BSX, CLCA4, KRT13, TMEFF2, TMEM229A, RTP1, ADAM30, TEX13A, ATP1A2, B3GNT8, OR5P3, ABCC11, ZDHHC11B, LUZP4, OR10A2, RIMS2, FMR1NB, SP9, NR0B2, GFRA3, ANO3, RBM46, SCN5A, DYNLRB2, PSG9, LMO1, NLRP7, RAD54L, SPMIP8, SDCBP2, IL2, ARL14, SCN10A, CDH9, NELL1, MTNR1B, CITED1, RHOF, CFAP57, TENM2, FOXN4, CIMIP6, SPINK8, OR2B2, SBSN, CRYBA2, C11orf97, TICRR, FAM131C, ARHGAP11A, PRDM16, SACK1B, TAC4, BARHL2, TAS2R43, RHOV, MUC6, OR52E6, GJD2, ADAD2, PTH2R, FOXL2, C1orf94, KIF1A, FAM9A, TXNRD1, PHOX2A, MS4A1, TMEM171, C7, LRP2, OTOP1, KRTAP17-1, IL5RA, PRLHR, SCGB3A1, TEKT4, MMP10, UBE2S, SPHK1, FAM25A, TSPYL6, C20orf141, DCAF8L2, CDC6, GSX1, PKIB, PSG5, TRIP13, PRC1, A2ML1, RNASE7, P2RY4, NPTX2, SCN1A, LIPF, CHGB, HPDL, EMX2, RBFOX1, DPF1, PSG7, HS3ST6, PTPRN, PLOD2, STXBP5L, CA3, FOXG1, C10orf105, DDIAS, SLC14A2, MAGEA12, SOX11, FSCN1, KCNK9, SP6, NPY, SPINK5, ASPA, AQP4, SCGB1D1, PLA2G2A, DRD2, LOXL2, GPR142, NEUROG2, CLC, CRABP1, PIK3C2G, F11, TAS2R41, GCNT7, PNMA5, NKX2-5, LRRC66, GINS4, CDCP1, LAMP3, NNAT, GUCY2C, FAM135B, ARHGEF4, CALML3, DCD, CACNA1A, ACTL8, SCGB2A2, EMILIN3, APCDD1L, SMCP, EDDM3B, COLEC10, SPINK7, SLC5A11, CFAP276, ADGB, GABRQ, LY6D, POU5F2, LCT, SPRR4, PPP1R42, FOXL2NB, VHLL, TROAP, NKX2-3, BCAN, PCDHA1, TRIM58, CD109, PSKH2, TEX101, TMEM196, SYNPR, KLK3, RAB3B, TRIM43, DAPK2, DLGAP5, ASB11, SLC6A18, NDST4, ZBBX, GAP43, TCHHL1, KCNJ18, SLC30A10, HTR1D, CLDN20, SLC35F1, REG1A, MYEOV, SCN7A, CACNG8, HMGA2, FAM216B, G6PD, TTN, SYNDIG1L, CBLN1, CATSPERD, FOXI1, KRTAP9-9, CDHR4, FNDC9, ACOT12, UHRF1, GABRP, SLC2A14, MS4A4E, SPSB4, AGMO, SERPINB13, CLGN, TRIML2, VAX1, AGTR2, IQCF1, KCTD8, DKK4, IGF2BP2, BUB1B, HHIP, DNASE2B, CFAP95, CA10, AMER3, TYR, TRPA1, MAEL, POU4F2, CLDN2, PRG4, FSD2, STEAP1B, LGALS13, CDX2, MKI67, TMEFF1, DNAH7, TMPRSS11E, CLVS2, MAP3K19, PAPPA2, KRT28, KRT20, CMKLR2, HLF, CACNG2, PLA2G4F, APOA2, MS4A15, MYH7, COL2A1, CDA, OR51G2, ZBTB20, HMX1, CLEC4F, NBPF6, MC3R, TMEM174, MMP27, SLC4A5, BHMT, HTR4, VWA5B1, ANKRD34C, TMEM252, CRYGC, SLPI, NDC80, SLC22A2, AGER, INHA, IFNA1, CCL14, HPD, APOA1, LRRTM2, TAS2R39, SCTR, SCRT2, CPM, NFIX, PRSS33, CD40LG, KRT6A, GPR50, MAGEA2B, FOXD3, HSPA6, CRISP1, GSTA3, ZNF804B, MT1HL1, OTC, TMEM210, SIX6, TH, SLC3A1, SLITRK1, NPBWR1, SPAG11A, CHRNB3, MROH2B, SYT13, SLC17A3, OTOP2, HPR, LCN10, MRGPRX3, LRRC36, KCNH6, RRM2, FCAMR, S100A8, C1QL1, SPRR2A, BTBD18, SORCS1, TNNC1, PSG3, VTN, CFHR4, NPY1R, ELAVL2, MAGEC1, PLEKHH1, FOSL1, TM4SF20, PAQR9, NRSN1, SLC6A2, FOXB2, ZCCHC12, AK5, TEX15, TMEM151B, PDILT, CPB2, NCAPG, CALB2, KLRC2, LCE2C, SFRP1, SLCO1A2, ALB, ARHGAP36, POU2AF2, SLC1A6, S100A2, SLC13A2, SCGB2A1, HOXD12, CHIA, SLC22A24, KIAA0408, MAGEA2, NKAIN1, NXPH4, LIN28A, ANKDD1B, OR4D10, DAPL1, DNAI2, CREB3L3, KCNQ2, MYRFL, CRYM, SLC26A4, FAM163A, ADHFE1, CYLC2, CCDC141, LILRA2, KLK14, C6orf118, CERS3, AKR1B10, SELENBP1, HDC, RASGRF1, OLFM3, TRIM7, KRT86, SLC7A3, MYPN, ACTRT2, OR8A1, INSL4, MUSK, CDH18, CHRDL2, MAGEA11, DNER, PMAIP1, MALRD1, TMEM232, SNAP25, TNMD, ZP4, ITLN1, TUBA3E, IFNE, FOLR1, NPC1L1, CEACAM8, NR1H4, CDC45, SERPINB4, KCNF1, GSG1L, XIRP1, KCNK17, IL36A, COL4A3, PRODH, LRTM2, C1QTNF7, ACSM4, AMELX, KRT31, STMND1, SMOC1, KRT23, TEX26, PITX3, IGF2BP3, ENAM, SPOCD1, KRTAP5-10, FDCSP, LGI3, LEP, CLXN, KCNA2, PZP, KIF18B, LYPD3, NTS, HRG, DLEC1, C14orf180, TGM4, HOXD1, EVX1, WNT8A, UGT1A1, DCAF12L2, KIF4A, DLX1, UPK1B, OR52N4, SPMIP6, OR14A16, GOT1L1, KRT6B, SPATS1, NWD1, BMPER, PAGE5, ZP2, NPFFR1, CRH, EVX2, CA4, PRSS3, IL23A, OR5AK2, CYP4A11, SUPT20HL2, IGFBP1, KLB, SYT10, KCNV1, NEFL, MUC7, ORC1, CA6, MMP3, GP9
